Paper: PMC9164338
Gene lists read by software from the paper's tables and supplementary files (Rummagene). Names were converted to human gene symbols, whatever the organism studied; row order is not kept.

Column: 12987_2022_344_MOESM1_ESM.xlsx-proteomic_table-Symbol
Caption: Additional file 1: Full crude dataset of proteomics study
Genes (516): CPT1A AP1S1 SLC25A24 CASP1 RPL12 GNS GINS1 SPTLC2 LAMB1 VDAC2 RBM17 CNDP2 IFI35 EMC1 TYMP P4HA2 PRXL2A ERLIN1 YWHAH UBAP2L PPM1F VDAC1 IFI44L DLD RUVBL2 DOCK6 PGD USP10 MMUT PHF5A ITM2B TWF1 MLEC LSS RACK1 TRIOBP TGM2 CHD4 SORBS1 STXBP3 WDR12 ACSS2 HELZ2 PTK7 PSMB10 DFFA SERPINH1 STOML2 RFTN1 CCN2 RPS27A GATAD2B MPZL2 NOP2 HSPB1 HTRA1 KIF20A SMC3 IMPDH1 PCBD1 COX4I1 NQO2 QRICH1 PAWR ACOT13 ACSL4 EPB41L3 PGLS ISYNA1 CEBPZ EIF2AK2 PMPCB SMC1A SQSTM1 FKBP11 SERPINE1 RPSA NAGK TALDO1 RIC8A RPL13A SOD2 MARCKS NDFIP1 MX2 BLVRB BST2 DDX60 CALCOCO2 CAVIN2 BAZ1B POLD1 UBA1 PECAM1 FSCN1 ZYX NUMA1 MTMR2 NUP85 EZR CBX5 MAP1LC3B PNPT1 KCTD12 TGFBI DUSP3 VDAC3 UBL4A ABCE1 MELTF ATP6V1C1 CTSZ FUBP3 H1-2 MKI67 EIF1AX CNN3 ASMTL NUDT4 ARHGAP18 ME1 BRCC3 CYRIB EHD4 MSN ANXA1 ELP1 RASIP1 ACADM AK2 PODXL DARS1 SMC6 NSUN2 TOP2A NDUFA9 OAS2 MYBBP1A KIF2C CCN1 SEL1L MRI1 GSN SMARCA5 CTSB MGARP PYGB CHCHD3 B2M RPL7 LRRFIP2 HCFC1 SDHA CAVIN3 MACROD1 LRPPRC GIGYF2 NPC1 RRAGC CYP51A1 UQCRC1 TP53 SLC25A11 PDCD4 ANGPTL4 HACL1 GNL3 PON2 ATAD3A SDHB DHRS7 ERGIC1 IKBKB PCYT1A ATP6V1H ASS1 TSLIG3B IMPDH2 CTSA LRRFIP1 NUSAP1 HMMR PUM3 HSP90AA1 GNAI2 HSD17B10 FLNC HDAC1 WDR11 ANXA5 PRMT1 ALDH2 STK10 H1-5 DKC1 SEPTIN2 IVD LSG1 ATG3 SEPTIN11 RPS6 NUCB2 NOVA2 SCARB2 ZNF185 VWA5A IGF2R ACOT9 NT5C2 ECE1 PEPD SAMHD1 EXOSC1 UAP1L1 CSRP1 ALDH1A1 SHMT2 NOC2L GSR KARS1 ANPEP OPTN CHTOP FDPS SLK EML4 TXNRD1 CALU ANXA4 CMPK2 DTX3L CLIP1 GCLM PLS3 UNC45A PCK2 FLOT1 SEC63 CKAP2 UGDH AP2M1 MX1 MYLK GALNT2 PGRMC2 LGALS3BP SLC16A3 POGZ CUL4B TMOD3 SRSF11 MOV10 PRCP IRF9 TP53I3 HCCS RIMOC1 SRPRB CAPG CAV1 APEH EPB41L2 UTRN STRN3 CAVIN1 NDUFV1 RPL15 IKBIP RUFY1 EDIL3 SLC2A1 DPP3 IFI44 PSMB9 HSPH1 RRBP1 SPECC1L TMEM59 NQO1 MCAM POLR2B PKN1 HLA-A GLRX3 POGLUT2 MYO1B TXNDC9 GARS1 NFIB DIAPH1 PIK3C2A TOP2B KIF13B EIF5B SERINC1 FN1 EFEMP1 NDUFS2 RIGI FABP3 DNPEP OVCA2 SARS1 AKAP12 HYOU1 BSG GNPDA1 NDC80 IPO7 EFHD2 EIF3K ICAM1 HS1BP3 DYNC1LI2 H2BC9 COBLL1 PRIM2 IDI1 PLIN2 NDUFV3 TMPO RETSAT DIS3 GET4 AHNAK2 AHNAK TOMM34 SUCLG2 MGLL SNRPB FKBP5 RPL37A SEPTIN9 ACTN1 EPPK1 HLA-C RTCA ATP5F1A RUVBL1 UBE2K MAOA LAPTM4A AK1 SLC7A2 AAAS SIN3A LBR DHX38 PKP2 CHERP GLB1 TPM4 GUK1 TMED5 CTTN FLII TBL1XR1 DDX24 CDH5 PDLIM1 DMAP1 RCC2 MTA2 ALDH18A1 PPT1 LIMS1 IFT27 SPAG9 NRBP1 IFI16 MICAL2 EEF1E1 MT-CO2 ADAR NUDT1 KPNA2 TOP1 CALCOCO1 TECR NEGR1 ATP5PD ATP6V1B2 RRM2 TACSTD2 DDX5 GUSB RPL34 NDUFS3 MCCC2 NDUFV2 MRPS27 RAB32 NAPRT LANCL1 RAB5A SH3BGRL3 COX6C JAK1 NRDC ATP5F1C NECTIN2 TACC3 MAP1B SLFN11 VPS39 CLEC2B ENG TMEM43 CBR1 CTNND1 IGFBP7 HTRA2 ACSL5 SEPTIN7 MMRN2 STXBP1 RIPOR1 HIBADH GBP1 ATP6V1E1 NDUFA7 MRPS22 XRCC1 GGH GLS ACAT1 ITPR2 CISD2 CYFIP1 ITGA2 CAP1 CASP8 TOMM40 SEC24A TKT CAD POLD3 HSPA5 PALM2AKAP2 SND1 H1-0 RNF149 MSH2 GBE1 FTSJ3 PPAT ITGB1 UQCRFS1 GFUS AFAP1 SDCBP FDFT1 EMC2 RCL1 STAT1 RPL23 INF2 MYH9 PLOD2 CALD1 NUF2 SEPTIN10 MYH10 GSDMD FHL2 OAS3 ITGB3 BAG3 SLC16A1 PRKDC FNDC3B CAPN2 FAH CAMK1 CGGBP1 NPM1 NDUFA10 G6PD SUN2 GTF2I NDUFS1 PTGR1 TPM1 PPP1R7 MTHFD1L SULT1A1 GLTP NUCLEOLIN RPL14 SLC12A9 EIF4B RPL7A H1-10 ATP1B1 PNP EIF2A PHLDB1 ECH1 FLOT2 LAP3 SNX8 PDHB ACO2 HMOX1 LMNB1 BRD3 PYGL RPA1 FAM107B GTF2F2 CD9 PPP1R12A KLC1 SMCHD1 NHERF2 MCCC1

Column: 12987_2022_344_MOESM2_ESM.docx-3-Gene_name
Caption: proteomic analysis was performed as previously described for hCMEC/D3 cells and human BBB materials [**2**]  Additional file 2: Table S1. Target peptides and selected ions used in the LC-MS/MS multiplexed MRM method analysis, according to the protocol previously reported [95]. Table S2. Characteristics of primary antibodies used for immunostaining. Table S3. Significantly (a) upregulated and (b) downregulated proteins in hCMEC/D3 cells cultured under shear stress (both 5 and 10 dyn.cm-²) for 72 hours compared to the static culture. Selection criteria were |fold change| > 1.2 and both ANOVA and Student t-test p-values < 0.01, plus ON and OFF proteins (respectively annotated + and –).Table S4. Significantly upregulated and downregulated proteins in hCMEC/D3 cells cultured under shear stress (at 5 or 10 dyn.cm-²) for 72 hours compared to the static culture . Selection criteria were |fold change| > 1.2 and both ANOVA and Student t-test p-values < 0.05. Table S5. Upstream regulators identified by Ingenuity Pathway Analysis (Qiagen), and their target molecules. Comparison was made between the proteomes at 5 or 10 dyn.cm-2 shear stress versus static culture) appeared to be upstream regulators according to Ingenuity Pathway Analysis (Qiagen). Figure. S1. Orientation of hCMEC/D3 cells cultured in static condition (blue) or exposed to an SS of 5 dyn/cm² (orange) or 10 dyn/cm² (red), in the Ibidi µ-Slides (solid line). The graph reports the calculations obtained using the OrientationJ plug-in of the FIJI software, as means of the triplicates with or without standard deviation. The 0° angle corresponds to the axis of the channel (as well as the direction of the flow), and the angles – 90° and 90° correspond to the orientation perpendicular to the channel
Genes (74): MKI67 RCC2 CCN1 DKC1 ACAT1 NOC2L MGARP TPM1 EEF1E1 CCN2 EFEMP1 ICAM1 ATP5PD VWF EPB41L3 ENG CALD1 POGLUT2 ACSL4 ECE1 SUN2 CAV1 GBP1 CISD2 NDUFA9 IGFBP7 EPB41L2 SCRIB ABCE1 KIF2C SDHA MARCKS STOML2 IFI44 PPT1 PRMT1 PLOD2 NDUFV1 ISYNA1 CAD NFIB MYH10 TOP1 RIGI MYH9 HMMR NDUFA12 CAVIN2 KIF20A TGM2 GNL3 EHD4 HERC4 VDAC1 CAVIN1 FAM107B ELP3 MX2 STAT1 EDIL3 SERPINE1 CMPK2 DPYD BSG ALDH1A1 HCFC1 CTSA NDUFB4 NDUFS2 NDUFA10 COX4I1 PAWR NSUN2 NDUFS1
